Source: Rummagene, which extracts columns of genes from supplementary tables. Genes are given as human symbols even where the study used another organism, and not in the table's order.

Genes (12): ACTN1, CLDN10, DCN, GDF7, HCLS1, LEFTY2, MPDZ, MYH3, MYH4, PPP2R1A, PRKCB, PRKCI
Column: pone.0130344.s001.doc-0-Symbol
Caption: included: IL-22R, IL-24, IL-17B, protein kinase C, growth differentiation factor 7, protein phosphatase 2A (**S1 Table**)  Function pathway of up-regulated genes in water buffalo compared to yellow cattle pre-infection.(DOC)  Click here for additional data file

Genes (21): AGMO, C2, CCL2, CD14, CDKN1A, CTSC, CXCL8, GPR52, IL12RB1, IL1B, JKAMP, LY6D, MT-ND1, NFYA, NKAPL, RECQL, ROCK2, THBS2, TNFRSF8, ZMYM6, ZPBP
Column: pone.0130344.s010.doc-0-Gene_symbol
Caption: a The primer sequences used for the validation experiment are provided in **S10 Table**  Primers in real-time PCR validation for microarray results.(DOC)  Click here for additional data file

Genes (40): ADRB3, C1QA, C2, CCR5, CD14, CD244, CD55, CHMP2B, DCK, DGUOK, ENPP1, FAS, GNG12, IGF1, IGFBP3, IL15, IL1B, IL20RA, ITGA2B, MAP3K4, MAPT, MET, MVB12A, NCR1, NFATC3, NTRK1, PDE3B, PIK3CD, PLAT, POLR2C, PRKCA, PROS1, SERPING1, SESN2, STAT2, TFRC, TNFSF13, TNFSF13B, WWP1, ZFYVE9
Column: pone.0130344.s005.doc-0-Symbol
Caption: pathway, the Toll-like receptor signaling pathway, purine metabolism, the B cell receptor signaling pathway (**S5 Table**)  Some function pathway for new presenting DEGs between water buffalo and yellow cattle 7weeks after infection.(DOC)  Click here for additional data file

Genes (21): CCNB1, CCNE2, CD40, CD80, CDK1, CDK4, GZMB, IFITM1, IFNAR1, IFNGR1, IFNGR2, IKBKG, IL2RA, IL4R, ITGA4, JUN, LBP, LYN, MAPK13, SESN3, SH2D1A
Column: pone.0130344.s002.doc-0-Symbol
Caption: family, IL-2R, IL-4R, CD80, CD46, TNF family (TNFSF5, TNFSF8), vascular endothelial growth factor C (**S2 Table**)  Function pathway of under-regulated genes in water buffalo compared to yellow cattle pre- infection.(DOC)  Click here for additional data file

Paper: PMC4488319
